Paper: PMC8979909 (part 2 of 2)
Gene lists read by software from the paper's tables and supplementary files (Rummagene). Names were converted to human gene symbols, whatever the organism studied; row order is not kept.

Column: 13353_2022_690_MOESM1_ESM.xlsx-ESR2_filtered-genes
Caption: after WWOX upregulation, most significant changes were observed in adhesive properties to collagen I (**1**)  Supplementary file1 (XLSX 3174 KB)
Genes (324): ABAT, ABCC5, ABHD2, ABHD8, ABTB3, ACAD10, ACER3, ACOT4, ACOX3, ADGRE5, ADORA1, AFAP1L2, AGO2, AKAP1, AKR1C2, ANK3, ANKRD1, ANKRD13D, ANKRD23, APMAP, ARHGEF16, ARID4B, ARRB1, ARRDC2, ASPSCR1, ATG16L2, ATP1B1, ATP2C2, ATP6V0A4, ATP6V0E1, ATP6V1C2, ATXN1, B4GALT1, BACE1, BAG1, BANP, BARD1, BATF, BCAM, BCL2, BCL3, BCL9L, BMF, BMP7, C17orf58, C1QTNF6, C1orf122, C1orf21, C1orf216, C6orf141, CA12, CALML5, CAMK2G, CAP2, CCDC92, CD55, CD82, CD9, CDC34, CDH1, CDH3, CDK6, CEBPA, CELSR2, CEMIP, CGN, CHD9, CHPT1, CHSY1, CLCF1, CLDN9, CLMB, CMSS1, CNST, CREBRF, CRISPLD2, CROT, CSRNP1, CSRP1, CTNND2, CYB5A, CYP1B1, CYSRT1, DCAF4, DCDC2, DDX21, DENND2C, DENND2D, DEPTOR, DHRS2, DHRS3, DIP2C, DNAJB6, DOCK1, DOCK8, DSCAM, EDC3, EDN1, EFHD1, EFNA1, EFR3B, ELF3, ENC1, ENTPD3, EPHA2, EPS15L1, ERC2, FAM174B, FKBP4, FLNB, FLVCR2, FREM2, FXR1, GAB2, GDF15, GFRA1, GLA, GPRC5A, GPRC5C, GPSM1, GRAMD1A, GRB10, GREB1, GREB1L, GSTM3, GTF2IRD1, HEG1, HES1, HIPK2, HK1, HOMER2, HOXC13, HPDL, HSPA4, HSPB8, IER2, IFT122, IGDCC3, IGFBP4, IL17RB, INSIG2, IRF2BPL, IRS1, IRS2, ISG20, ITGA5, JAK2, JUNB, KANK1, KCNK1, KEAP1, KLF9, KLHDC9, KRT15, KYNU, LAMC1, LATS2, LCP1, LDHD, LRIG1, LRRC8D, MACF1, MAOA, MARCKS, MB, MB21D2, MBNL2, MBOAT1, METTL2A, MID1IP1, MIDN, MITF, MTRR, MYB, MYC, MYEOV, MYH9, N4BP3, NANS, NAV2, NBEA, NBPF1, NDRG1, NFIC, NHS, NOP16, NOTCH3, NPAS3, NPNT, NRIP1, NT5C2, NUAK1, OGFR, OPA3, OSBPL7, P2RY6, P3H4, PACSIN1, PALM, PCSK6, PCTP, PDLIM1, PFKFB3, PHLDB1, PIAS3, PIAS4, PID1, PIGB, PIP4K2A, PITPNC1, PKIB, PKNOX1, PLAC1, PLCG2, PLEKHF1, PLEKHF2, PLEKHN1, PLOD2, PNPLA7, PODXL, PPL, PPP2R2C, PRKCD, PRKRIP1, PRPS1, PSTPIP2, PTGES, PTP4A2, PTRH1, QSOX1, RAB15, RAB26, RAB37, RAD54B, RAPGEFL1, RASEF, RCAN1, RET, RHOB, RHOBTB3, RHPN2, RIMS3, RIPK4, RNF170, RPL13, RUSC2, S100P, S1PR3, SASH1, SDCBP, SEC14L2, SEMA3B, SEMA3E, SFXN2, SGK1, SH3BP4, SHANK2, SHROOM2, SIGIRR, SLC19A1, SLC22A23, SLC29A1, SLC2A1, SLC2A10, SLC37A3, SLC7A5, SMARCA2, SNX29, SOCS3, SOX13, SOX9, SPATS2, SPIRE2, SPTBN2, SRPK1, ST3GAL1, STC2, SULT2B1, SVIL, SYBU, TCF12, TDRD1, TFAP2C, TFF1, TGFB2, TGFBRAP1, TGM2, THBS1, TIPARP, TLN2, TMEM63A, TMEM79, TNFRSF12A, TNIP1, TNS3, TOM1L2, TOP1, TPD52L1, TRAK1, TSC22D3, TUFT1, UBTD1, UGDH, UNKL, USP10, VAV2, VPS9D1, VTCN1, WBP4, WFS1, WIPI1, WNT7B, WSB1, WWC3, WWP2, XBP1, ZBED4, ZCCHC8, ZCWPW1, ZNF217, ZNF385A, ZNF462, ZNF703, ZNF823

Column: 13353_2022_690_MOESM1_ESM.xlsx-ESR1_ESR2_filtered-genes
Caption: after WWOX upregulation, most significant changes were observed in adhesive properties to collagen I (**1**)  Supplementary file1 (XLSX 3174 KB)
Genes (78): ABAT, ABCC5, AKAP1, ANKRD1, ARRB1, BANP, BATF, BCAM, BCL3, BMF, C1QTNF6, C1orf122, C1orf216, CA12, CAP2, CD55, CD82, CD9, CDH1, CGN, CHD9, CHPT1, CLCF1, CYP1B1, DHRS3, DIP2C, EDN1, ELF3, FKBP4, FREM2, GPRC5C, GPSM1, GREB1, GTF2IRD1, HES1, HOMER2, HSPB8, IL17RB, KEAP1, KLF9, LAMC1, MB, MYB, MYEOV, NBPF1, NRIP1, NT5C2, NUAK1, PDLIM1, PLAC1, PPL, PRKCD, PRPS1, PTP4A2, QSOX1, RAB26, RASEF, RHOBTB3, RIPK4, SEMA3B, SFXN2, SLC29A1, SLC37A3, SLC7A5, SPIRE2, STC2, SULT2B1, TFAP2C, TFF1, THBS1, TIPARP, TLN2, TNFRSF12A, TNS3, TPD52L1, VPS9D1, WIPI1, ZNF823

Column: 13353_2022_690_MOESM1_ESM.xlsx-Supplementary_Table_4-Unnamed_1
Caption: after WWOX upregulation, most significant changes were observed in adhesive properties to collagen I (**1**)  Supplementary file1 (XLSX 3174 KB)
Genes (22): AAMP, AARS2, ABCA12, ABCB8, ABHD11, ACP6, ADAMTSL5, ADCY10, AGR2, ALS2CL, ANAPC13, ANXA1, AP3M1, ARFGEF3, ARHGAP32, CAPN10, CLDN4, COQ2, DBR1, IL17RB, POLI, ZNG1A

Column: 13353_2022_690_MOESM1_ESM.xlsx-Supplementary_Table_4-Unnamed_2
Caption: after WWOX upregulation, most significant changes were observed in adhesive properties to collagen I (**1**)  Supplementary file1 (XLSX 3174 KB)
Genes (21): ABCD1, ACER2, AFF1, AHDC1, ANXA2, BCAM, BCL6, CABIN1, CALCOCO1, CAP2, CHPT1, CRKL, EDN1, FOXK1, HOMER2, HYCC1, JDP2, KBTBD6, MFSD12, PHF23, ZNF567

Column: 13353_2022_690_MOESM1_ESM.xlsx-Supplementary_Table_4-Unnamed_3
Caption: after WWOX upregulation, most significant changes were observed in adhesive properties to collagen I (**1**)  Supplementary file1 (XLSX 3174 KB)
Genes (19): ACOT9, ADGRF1, AGR3, ANKRD30BL, BCAS1, BCL3, CCNO, COL12A1, COLEC12, DCAF10, FBXO48, GCLM, LPCAT3, MCF2L, MCM8, NAP1L4, NAT14, PLEKHG3, SIRT5

Column: 13353_2022_690_MOESM1_ESM.xlsx-Supplementary_Table_4-Unnamed_4
Caption: after WWOX upregulation, most significant changes were observed in adhesive properties to collagen I (**1**)  Supplementary file1 (XLSX 3174 KB)
Genes (17): ACSF3, AGPAT2, ALDH3B1, BFSP1, BIRC5, CCDC88C, CRTC1, CUEDC1, DUSP23, ERN1, GSN, NUCB1, PIP, PLXNB2, RPGRIP1L, SHMT1, TRMT1L

Column: 13353_2022_690_MOESM1_ESM.xlsx-Supplementary_Table_4-Unnamed_5
Caption: after WWOX upregulation, most significant changes were observed in adhesive properties to collagen I (**1**)  Supplementary file1 (XLSX 3174 KB)
Genes (17): AHNAK, AKAP1, ALKBH4, BMF, CNDP2, EBAG9, EXO5, G0S2, GPR137, IFT81, KLHL21, NEDD9, RPL18A, SERTAD2, SNCG, SPSB3, SRD5A3

Column: 13353_2022_690_MOESM1_ESM.xlsx-Supplementary_Table_4-Unnamed_6
Caption: after WWOX upregulation, most significant changes were observed in adhesive properties to collagen I (**1**)  Supplementary file1 (XLSX 3174 KB)
Genes (15): AKAP8, AMOTL2, ANKRD1, CISD3, CTDSP1, ENTPD5, GAA, GAMT, GPRIN1, ITGB6, LRWD1, PNKD, SLC7A1, TNFSF15, ZNF621

Column: 13353_2022_690_MOESM1_ESM.xlsx-Supplementary_Table_4-Unnamed_7
Caption: after WWOX upregulation, most significant changes were observed in adhesive properties to collagen I (**1**)  Supplementary file1 (XLSX 3174 KB)
Genes (14): ANXA11, ANXA3, ARHGEF38, CLCF1, CYP2R1, FBXL19, GSTP1, HEATR6, HES2, METAP1D, PA2G4, PNRC2, SLFN5, TP53I3

Column: 13353_2022_690_MOESM1_ESM.xlsx-Supplementary_Table_4-Unnamed_8
Caption: after WWOX upregulation, most significant changes were observed in adhesive properties to collagen I (**1**)  Supplementary file1 (XLSX 3174 KB)
Genes (13): ANXA6, AP2M1, ARID5A, CMPK1, DCAKD, GATB, HES4, KLF6, MID1, PGPEP1, PMEPA1, PRCC, ZNF823

Column: 13353_2022_690_MOESM1_ESM.xlsx-Supplementary_Table_4-Unnamed_9
Caption: after WWOX upregulation, most significant changes were observed in adhesive properties to collagen I (**1**)  Supplementary file1 (XLSX 3174 KB)
Genes (12): APLF, ARFGEF1, ASB13, COX7C, E2F8, GCHFR, LETM1, MANEAL, NIT1, PLCE1, RAB40C, SH2B3

Column: 13353_2022_690_MOESM1_ESM.xlsx-Supplementary_Table_4-Unnamed_10
Caption: after WWOX upregulation, most significant changes were observed in adhesive properties to collagen I (**1**)  Supplementary file1 (XLSX 3174 KB)
Genes (11): ARFGEF2, ARRB1, ASS1, CSTB, FSTL3, MYL6, NBN, NRP2, PPRC1, RPL29, TRIM38

Column: 13353_2022_690_MOESM1_ESM.xlsx-Supplementary_Table_4-Unnamed_11
Caption: after WWOX upregulation, most significant changes were observed in adhesive properties to collagen I (**1**)  Supplementary file1 (XLSX 3174 KB)
Genes (10): ASB1, ATG4D, BHLHE40, DCBLD1, GAS6, PPP1R12C, RABL6, SKIL, SLC10A3, TPRA1

Column: 13353_2022_690_MOESM1_ESM.xlsx-Supplementary_Table_4-Unnamed_12
Caption: after WWOX upregulation, most significant changes were observed in adhesive properties to collagen I (**1**)  Supplementary file1 (XLSX 3174 KB)
Genes (10): ATP13A2, B3GNT3, BLNK, GGA1, RAD54L, RIGI, SPATA2L, SYT8, TRIM47, VIPR1

Column: 13353_2022_690_MOESM1_ESM.xlsx-Supplementary_Table_4-Unnamed_13
Caption: after WWOX upregulation, most significant changes were observed in adhesive properties to collagen I (**1**)  Supplementary file1 (XLSX 3174 KB)
Genes (7): AZI2, BAD, C9orf152, DUSP6, GNPTG, STPG1, TAX1BP1

Column: 13353_2022_690_MOESM1_ESM.xlsx-Supplementary_Table_4-Unnamed_14
Caption: after WWOX upregulation, most significant changes were observed in adhesive properties to collagen I (**1**)  Supplementary file1 (XLSX 3174 KB)
Genes (8): BANP, BCAP31, CASP4, ELF3, IKBKG, SWT1, ZBTB37, ZNF485

Column: 13353_2022_690_MOESM1_ESM.xlsx-Supplementary_Table_4-Unnamed_15
Caption: after WWOX upregulation, most significant changes were observed in adhesive properties to collagen I (**1**)  Supplementary file1 (XLSX 3174 KB)
Genes (8): BAZ2B, BCR, CBLC, ESD, INPP5F, TRMT6, ZNF599, ZNRF1

Column: 13353_2022_690_MOESM1_ESM.xlsx-Supplementary_Table_4-Unnamed_16
Caption: after WWOX upregulation, most significant changes were observed in adhesive properties to collagen I (**1**)  Supplementary file1 (XLSX 3174 KB)
Genes (6): BSG, C1orf122, FRRS1, IQCE, XYLB, ZNG1B

Column: 13353_2022_690_MOESM1_ESM.xlsx-Supplementary_Table_4-Unnamed_17
Caption: after WWOX upregulation, most significant changes were observed in adhesive properties to collagen I (**1**)  Supplementary file1 (XLSX 3174 KB)
Genes (6): C1orf159, C4orf46, CCL28, FUT3, KCTD11, ZNF3

Column: 13353_2022_690_MOESM1_ESM.xlsx-Supplementary_Table_4-Unnamed_18
Caption: after WWOX upregulation, most significant changes were observed in adhesive properties to collagen I (**1**)  Supplementary file1 (XLSX 3174 KB)
Genes (5): C1orf216, CABLES2, CD82, GADD45GIP1, KRT18

Column: 13353_2022_690_MOESM1_ESM.xlsx-Supplementary_Table_4-Unnamed_19
Caption: after WWOX upregulation, most significant changes were observed in adhesive properties to collagen I (**1**)  Supplementary file1 (XLSX 3174 KB)
Genes (5): CADPS2, CD55, CDCA7, GRINA, LATS1

Column: 13353_2022_690_MOESM1_ESM.xlsx-Supplementary_Table_4-Unnamed_20
Caption: after WWOX upregulation, most significant changes were observed in adhesive properties to collagen I (**1**)  Supplementary file1 (XLSX 3174 KB)
Genes (5): CDH18, CDK17, CDK18, HES1, LOX

Column: 13353_2022_690_MOESM1_ESM.xlsx-Supplementary_Table_4-Unnamed_22
Caption: after WWOX upregulation, most significant changes were observed in adhesive properties to collagen I (**1**)  Supplementary file1 (XLSX 3174 KB)
Genes (5): CENPT, CHST15, CLPSL2, IPPK, MIEN1

Column: 13353_2022_690_MOESM1_ESM.xlsx-Supplementary_Table_4-Unnamed_23
Caption: after WWOX upregulation, most significant changes were observed in adhesive properties to collagen I (**1**)  Supplementary file1 (XLSX 3174 KB)
Genes (5): CES2, CKB, COL9A2, KIF21A, MTMR4

Column: 13353_2022_690_MOESM1_ESM.xlsx-Supplementary_Table_4-Unnamed_24
Caption: after WWOX upregulation, most significant changes were observed in adhesive properties to collagen I (**1**)  Supplementary file1 (XLSX 3174 KB)
Genes (5): CHDH, CKS2, CXCL17, LASP1, PDE7A

Column: 13353_2022_690_MOESM1_ESM.xlsx-Supplementary_Table_4-Unnamed_27
Caption: after WWOX upregulation, most significant changes were observed in adhesive properties to collagen I (**1**)  Supplementary file1 (XLSX 3174 KB)
Genes (5): CTBP2, CYB561, CYTH3, LRRC58, SEC14L1

Column: 13353_2022_690_MOESM1_ESM.xlsx-Supplementary_Table_4-Unnamed_28
Caption: after WWOX upregulation, most significant changes were observed in adhesive properties to collagen I (**1**)  Supplementary file1 (XLSX 3174 KB)
Genes (5): D2HGDH, DCAF6, DDX3X, MALL, SLC38A9

Column: 13353_2022_690_MOESM1_ESM.xlsx-Supplementary_Table_4-Unnamed_29
Caption: after WWOX upregulation, most significant changes were observed in adhesive properties to collagen I (**1**)  Supplementary file1 (XLSX 3174 KB)
Genes (5): DDIT4, DNMBP, ECSIT, MFGE8, SLC44A1

Column: 13353_2022_690_MOESM1_ESM.xlsx-Supplementary_Table_4-Unnamed_30
Caption: after WWOX upregulation, most significant changes were observed in adhesive properties to collagen I (**1**)  Supplementary file1 (XLSX 3174 KB)
Genes (5): DERL1, EEA1, EFCAB14, MIOS, ST8SIA4

Column: 13353_2022_690_MOESM1_ESM.xlsx-Supplementary_Table_4-Unnamed_31
Caption: after WWOX upregulation, most significant changes were observed in adhesive properties to collagen I (**1**)  Supplementary file1 (XLSX 3174 KB)
Genes (5): EEF2KMT, EIF2B5, EMC8, MPHOSPH10, TEAD2

Column: 13353_2022_690_MOESM1_ESM.xlsx-Supplementary_Table_4-Unnamed_33
Caption: after WWOX upregulation, most significant changes were observed in adhesive properties to collagen I (**1**)  Supplementary file1 (XLSX 3174 KB)
Genes (5): EPHB2, ERBB2, FAM227B, MTHFD1L, TP53I11

Column: 13353_2022_690_MOESM1_ESM.xlsx-Supplementary_Table_4-Unnamed_34
Caption: after WWOX upregulation, most significant changes were observed in adhesive properties to collagen I (**1**)  Supplementary file1 (XLSX 3174 KB)
Genes (5): ERRFI1, FAM3B, FREM2, MUC1, TSR3

Column: 13353_2022_690_MOESM1_ESM.xlsx-Supplementary_Table_4-Unnamed_36
Caption: after WWOX upregulation, most significant changes were observed in adhesive properties to collagen I (**1**)  Supplementary file1 (XLSX 3174 KB)
Genes (5): FEM1A, FKBP14, GNB4, NDUFC1, WDR89

Column: 13353_2022_690_MOESM1_ESM.xlsx-Supplementary_Table_4-Unnamed_37
Caption: after WWOX upregulation, most significant changes were observed in adhesive properties to collagen I (**1**)  Supplementary file1 (XLSX 3174 KB)
Genes (5): FMN1, FUT8, GPR108, NFKBIA, YDJC

Column: 13353_2022_690_MOESM1_ESM.xlsx-Supplementary_Table_4-Unnamed_38
Caption: after WWOX upregulation, most significant changes were observed in adhesive properties to collagen I (**1**)  Supplementary file1 (XLSX 3174 KB)
Genes (5): FTCDNL1, GBE1, GPSM1, NRARP, ZBTB48

Column: 13353_2022_690_MOESM1_ESM.xlsx-Supplementary_Table_4-Unnamed_39
Caption: after WWOX upregulation, most significant changes were observed in adhesive properties to collagen I (**1**)  Supplementary file1 (XLSX 3174 KB)
Genes (5): GLCCI1, HDAC7, HMBOX1, NRDE2, ZCCHC7

Column: 13353_2022_690_MOESM1_ESM.xlsx-Supplementary_Table_4-Unnamed_40
Caption: after WWOX upregulation, most significant changes were observed in adhesive properties to collagen I (**1**)  Supplementary file1 (XLSX 3174 KB)
Genes (5): GLI3, HMGXB3, HSPB1, PKP2, ZFAND4

Column: 13353_2022_690_MOESM1_ESM.xlsx-Supplementary_Table_4-Unnamed_41
Caption: after WWOX upregulation, most significant changes were observed in adhesive properties to collagen I (**1**)  Supplementary file1 (XLSX 3174 KB)
Genes (5): GPR153, ID1, ID4, PLAT, ZFYVE28

Column: 13353_2022_690_MOESM1_ESM.xlsx-Supplementary_Table_4-Unnamed_42
Caption: after WWOX upregulation, most significant changes were observed in adhesive properties to collagen I (**1**)  Supplementary file1 (XLSX 3174 KB)
Genes (5): GRHL1, IER5L, IKZF2, PLD1, ZMAT3

Column: 13353_2022_690_MOESM1_ESM.xlsx-Supplementary_Table_5-Unnamed_1
Caption: after WWOX upregulation, most significant changes were observed in adhesive properties to collagen I (**1**)  Supplementary file1 (XLSX 3174 KB)
Genes (6): ABHD8, ACER3, ADORA1, CAP2, GAB2, LRIG1

Column: 13353_2022_690_MOESM1_ESM.xlsx-Supplementary_Table_5-Unnamed_2
Caption: after WWOX upregulation, most significant changes were observed in adhesive properties to collagen I (**1**)  Supplementary file1 (XLSX 3174 KB)
Genes (6): ACAD10, ACOT4, ACOX3, AKR1C2, BCL3, DCAF4

Column: 13353_2022_690_MOESM1_ESM.xlsx-Supplementary_Table_5-Unnamed_3
Caption: after WWOX upregulation, most significant changes were observed in adhesive properties to collagen I (**1**)  Supplementary file1 (XLSX 3174 KB)
Genes (16): ADGRE5, AGO2, AKAP1, ANKRD23, ATP6V1C2, BMF, CEMIP, CHSY1, EFHD1, GSTM3, IFT122, IL17RB, IRS1, MBNL2, TSC22D3, WNT7B

Column: 13353_2022_690_MOESM1_ESM.xlsx-Supplementary_Table_5-Unnamed_4
Caption: after WWOX upregulation, most significant changes were observed in adhesive properties to collagen I (**1**)  Supplementary file1 (XLSX 3174 KB)
Genes (13): ANKRD1, ANKRD13D, APMAP, BACE1, BCL9L, BMP7, EDN1, KRT15, OSBPL7, PFKFB3, PKIB, USP10, ZCWPW1

Column: 13353_2022_690_MOESM1_ESM.xlsx-Supplementary_Table_5-Unnamed_5
Caption: after WWOX upregulation, most significant changes were observed in adhesive properties to collagen I (**1**)  Supplementary file1 (XLSX 3174 KB)
Genes (13): ABTB3, ARRB1, ARRDC2, ATP1B1, C1orf21, CHPT1, GDF15, GREB1L, P2RY6, PSTPIP2, RET, ZBED4, ZNF823

Column: 13353_2022_690_MOESM1_ESM.xlsx-Supplementary_Table_5-Unnamed_6
Caption: after WWOX upregulation, most significant changes were observed in adhesive properties to collagen I (**1**)  Supplementary file1 (XLSX 3174 KB)
Genes (9): ATG16L2, BANP, C17orf58, CD82, CLMB, HOMER2, IER2, IGFBP4, SOCS3

Column: 13353_2022_690_MOESM1_ESM.xlsx-Supplementary_Table_5-Unnamed_7
Caption: after WWOX upregulation, most significant changes were observed in adhesive properties to collagen I (**1**)  Supplementary file1 (XLSX 3174 KB)
Genes (8): BARD1, CEBPA, CMSS1, CYSRT1, EFR3B, NAV2, PIAS3, TGM2

Column: 13353_2022_690_MOESM1_ESM.xlsx-Supplementary_Table_5-Unnamed_8
Caption: after WWOX upregulation, most significant changes were observed in adhesive properties to collagen I (**1**)  Supplementary file1 (XLSX 3174 KB)
Genes (8): C1orf122, CLCF1, CREBRF, EPHA2, EPS15L1, PKNOX1, PLEKHN1, TMEM63A

Column: 13353_2022_690_MOESM1_ESM.xlsx-Supplementary_Table_5-Unnamed_9
Caption: after WWOX upregulation, most significant changes were observed in adhesive properties to collagen I (**1**)  Supplementary file1 (XLSX 3174 KB)
Genes (7): C1orf216, CCDC92, CYP1B1, DDX21, FREM2, RAB37, RHOB

Column: 13353_2022_690_MOESM1_ESM.xlsx-Supplementary_Table_5-Unnamed_10
Caption: after WWOX upregulation, most significant changes were observed in adhesive properties to collagen I (**1**)  Supplementary file1 (XLSX 3174 KB)
Genes (7): BCAM, CD55, DEPTOR, ELF3, GPSM1, RCAN1, VAV2

Column: 13353_2022_690_MOESM1_ESM.xlsx-Supplementary_Table_5-Unnamed_11
Caption: after WWOX upregulation, most significant changes were observed in adhesive properties to collagen I (**1**)  Supplementary file1 (XLSX 3174 KB)
Genes (6): CSRNP1, DHRS2, ENC1, GRB10, SH3BP4, TMEM79

Column: 13353_2022_690_MOESM1_ESM.xlsx-Supplementary_Table_5-Unnamed_12
Caption: after WWOX upregulation, most significant changes were observed in adhesive properties to collagen I (**1**)  Supplementary file1 (XLSX 3174 KB)
Genes (6): DNAJB6, DOCK8, HES1, INSIG2, PIAS4, SOX9

Column: 13353_2022_690_MOESM1_ESM.xlsx-Supplementary_Table_6-Unnamed_1
Caption: after WWOX upregulation, most significant changes were observed in adhesive properties to collagen I (**1**)  Supplementary file1 (XLSX 3174 KB)
Genes (11): BCL3, C1orf216, CAP2, CHPT1, CLCF1, EDN1, HOMER2, IL17RB, LAMC1, TLN2, ZNF823

Column: 13353_2022_690_MOESM1_ESM.xlsx-Supplementary_Table_6-Unnamed_2
Caption: after WWOX upregulation, most significant changes were observed in adhesive properties to collagen I (**1**)  Supplementary file1 (XLSX 3174 KB)
Genes (5): ANKRD1, ARRB1, BCAM, BMF, CYP1B1
